Gene lists read by software from the paper's tables and supplementary files (Rummagene). Names were converted to human gene symbols, whatever the organism studied; row order is not kept.

Genes (194): ABR AKAP13 ALS2 ARHGAP1 ARHGAP10 ARHGAP11A ARHGAP15 ARHGAP17 ARHGAP18 ARHGAP20 ARHGAP21 ARHGAP22 ARHGAP23 ARHGAP24 ARHGAP25 ARHGAP26 ARHGAP27 ARHGAP28 ARHGAP35 ARHGAP4 ARHGAP5 ARHGAP6 ARHGAP8 ARHGAP9 ARHGDIA ARHGDIB ARHGDIG ARHGEF1 ARHGEF10 ARHGEF11 ARHGEF12 ARHGEF15 ARHGEF16 ARHGEF17 ARHGEF18 ARHGEF19 ARHGEF2 ARHGEF3 ARHGEF39 ARHGEF4 ARHGEF5 ARHGEF6 ARHGEF7 ARHGEF9 BCR CDC42 CDC42BPA CDC42BPB CDC42BPG CDC42EP1 CDC42EP2 CDC42EP3 CDC42EP4 CDC42EP5 CDC42SE1 CHN1 CHN2 CIT CYBA CYBB DEF6 DEPDC1B DLC1 DNMBP DOCK1 DOCK10 DOCK11 DOCK2 DOCK3 DOCK4 DOCK5 DOCK6 DOCK7 DOCK8 DOCK9 DRC4 DVL1 DVL2 ECT2 ELMO1 FARP1 FARP2 FGD1 FGD2 FGD3 FGD4 FGD5 FGD6 GNE INCENP INPP5B ITSN1 ITSN2 KALRN KIF11 LZTFL1 MAP3K11 MAP3K9 MCF2 MCF2L MCF2L2 MYLK2 MYO9A NET1 NF1 NGEF NOX1 NOXA1 OBSCN OCRL OPHN1 PAK1 PAK2 PAK3 PAK4 PAK5 PAK6 PARD6A PARD6B PARD6G PIK3R1 PIK3R2 PKN2 PKN3 PLCE1 PLD1 PLD2 PLD3 PLD4 PLD5 PLEKHG1 PLEKHG2 PLEKHG3 PLEKHG4 PLEKHG5 PLEKHG6 PLXNA1 PLXNB1 PLXNB2 PREX2 RAC1 RAC2 RAC3 RACGAP1 RAD51D RALBP1 RASGRF1 RASGRF2 RHOA RHOB RHOBTB1 RHOBTB2 RHOBTB3 RHOC RHOD RHOF RHOG RHOH RHOJ RHOQ RHOT1 RHOT2 RHOU RHOV RHPN1 RHPN2 RND1 RND2 RND3 ROCK1 ROCK2 RRAS2 RTKN2 SH3BP1 SMURF1 SOS1 SOS2 SPATA13 SRF SRGAP1 SRGAP3 STARD13 STARD8 TAGAP TIAM1 TIAM2 TNK2 TRIO TRIP10 TWF1 TWF2 VAV1 VAV2 VAV3
Column: 12915_2018_489_MOESM1_ESM.xlsx-Table_S1-Gene_Name
Caption: GTPases, RhoGEFs, RhoGAPs and Rho targets, together with four control siRNA pools (Additional file **1**)  Table S1. List of gene targets in siRNA library. Genes are divided into controls, Rho GTPases, other GTPases, RhoGEFs, RhoGAPs, effectors and others. Gene names and alternative gene names, Entrez Gene GeneIDs, RefSeq accession numbers, siRNA sequences and effects of each gene on migration and cell viability are shown as Z-scores. (XLSX 49 kb)

Genes (52): ARAP1 ARAP2 ARAP3 ARHGAP17 ARHGAP24 ARHGAP26 ARHGAP27 ARHGEF12 ARHGEF18 ARHGEF19 ARHGEF4 CDC42EP5 CDC42SE1 CDC42SE2 DEF6 DRC4 FARP1 FARP2 GMIP INPP5F KALRN MAP3K11 MAP3K9 MCF2L2 NET1 OBSCN OPHN1 PAK5 PKN2 PLEKHG1 PLEKHG2 PLEKHG3 PLEKHG4 PLEKHG5 PLEKHG6 PREX2 RAD51D RALBP1 RHOJ RHOQ RHOT1 RHOT2 RHOU RRAS2 RTKN2 SH3BP1 SRGAP1 TAGAP TNK2 TRIP10 TWF1 TWF2
Column: 12915_2018_489_MOESM1_ESM.xlsx-Table_S1-Alternative_names

Paper: PMC5840776
